Gene lists read by software from the paper's tables and supplementary files (Rummagene). Names were converted to human gene symbols, whatever the organism studied; row order is not kept.

Genes (193): ADRA2A, AGR2, AGR3, AKR1B10, AKR1C1, AKR1C2, AKR1C3, ALDH1A1, ALDH3A1, ALDH3A2, ANXA10, ANXA2, ANXA4, ANXA5, AP2S1, APIP, ASRGL1, ATP1B1, ATP5MC1, ATP5PB, B3GNT6, BAG1, BASP1, BCAS1, BDH1, BST2, C12orf75, C4BPB, C9orf152, CA12, CA2, CACNA1C, CAPN9, CD24, CDC45, CDCA3, CDK6, CEACAM6, CHCHD2, CKAP4, CLDN1, CLDN18, CLTA, COLGALT2, COPB2, COX17, COX7B, CSTA, CT83, CTSE, CXCL1, CXCL3, CYCS, CYP1B1, CYSTM1, DDAH1, DDX3Y, DHCR24, DHFR, EFHD2, EHF, ELAPOR1, ELP5, ENO1, EPB41L3, ERN2, F5, FABP5, FADS1, FADS2, FAM107B, FAM120A, FAM177B, FCGBP, FER1L6, FMOD, FOXM1, FTL, GCHFR, GINS1, GMDS, GSN, GSTA1, H1-2, H2BC11, H4C3, HES6, HGD, HINT2, HMGCS2, HMGN2, HMGN3, HPGD, ID3, IDH2, IFI6, IL1R2, ITM2A, IYD, JPT1, KRT19, KRT7, LGALS4, LSM4, LY6D, MCM4, MELK, MICOS10, MLF2, MMP1, MRPL41, MSMB, MT-ND2, MT1E, MUC13, MUC5AC, MUCL3, NDUFS5, NDUFS6, NETO2, NHERF1, NPSR1, NR0B2, NTS, ORC1, P4HB, PCLAF, PDE10A, PHGR1, PLA2G10, PLEKHS1, POU2AF2, PRDX1, RAB3B, RARRES1, RBM47, REG4, REP15, RNF152, RPL21, RPS4Y1, RRM2, S100A14, S100A4, S100P, SCD, SEC61B, SEC61G, SELENBP1, SELENOW, SERF2, SFTA2, SLC12A2, SLC44A1, SLC9A2, SMAD4, SNCA, SNRPD1, SNRPN, SPART, SPDEF, SPINK4, SPINK5, SPTSSB, SSR4, ST6GALNAC1, STARD10, SULT1C2, SYNE4, TCN1, TFCP2L1, TFF1, TFF2, TFF3, TFRC, TLN1, TMSB4Y, TOX, TP53I11, TPI1, TRNP1, TSPAN8, TSPO, TTLL12, TUSC3, TXN, UBB, UQCC2, UQCRH, VNN1, VSIG1, WDR72, YBX1
Column: 13046_2026_3668_MOESM1_ESM.xlsx-SData_1-Unnamed_73

Genes (182): A4GALT, AGR2, AKR1C1, AKR1C2, AKR1C4, ALDH1A1, ALDH3A1, ANXA6, ASPH, ATP1B1, ATP5F1E, ATP5MC1, ATP5MK, BASP1, BEX5, BPIFB1, BTBD6, C11orf24, CA2, CA8, CANX, CCDC144A, CD55, CDCA7, CDHR2, CDKN2A, CFAP54, CHCHD10, CHCHD7, CHRM3, CKAP4, CLDN18, CNTNAP2, CPNE8, CPVL, CT83, CXCL14, CXCL5, DDC, DDX3Y, DNAJC12, DUOX2, EIF1AY, ELAPOR1, ELP5, EPHB6, ERGIC1, ERICH2, FABP5, FADS1, FADS2, FAM107B, FAM171A1, FAM177B, FAM81B, FCGBP, FER1L6, FMOD, FTL, GABARAP, GCAT, GLRX, GLTPD2, GMDS, GRIN2D, GSTA1, HDLBP, HES6, HGD, HINT2, HMGB3, HSPE1, HYCC1, INHBB, KLK6, LDHB, LRRIQ1, LY6D, LYPLA1, LYZ, MAD1L1, MAGED1, MAP1LC3A, MAP2K6, MBP, MCM4, METTL27, MMP1, MMP10, MSMB, MT-ND3, MUC13, MUC2, MUC5AC, MUC5B, MUC6, MUCL3, NUCB2, OTULINL, PCLO, PCSK1N, PDE3A, PDE3B, PGC, PKIB, PRAP1, PRKDC, PRSS2, PRSS21, QPRT, RAB26, RAB2A, RAB34, RAMP1, RECQL, REG4, RFLNA, RPL10, RPL11, RPL22L1, RPL24, RPL26, RPL35A, RPL39, RPN1, RPN2, RPS12, RPS20, RPS23, RPS26, RPS27, RPS28, RPS4Y1, RPS7, S100A14, SAT1, SDCBP, SDF2L1, SEC61G, SELENOM, SERF2, SERP1, SGSM1, SH3BGRL3, SIPA1L2, SLC6A8, SLITRK6, SMIM31, SMOC1, SND1, SP5, SPART, SPINK4, SPINK5, SPOCK2, SQSTM1, SSR1, SSR3, SSR4, TBXAS1, TDRD1, TFCP2L1, TFF1, TFF3, TGFBI, TIMP1, TM4SF5, TMEM14B, TMEM256, TMEM45A, TMSB10, TMTC1, TUBB3, TXNDC17, UBB, VIL1, VNN1, VSIG1, WDR72, XBP1, ZFY, ZNF677
Column: 13046_2026_3668_MOESM1_ESM.xlsx-SData_1-Unnamed_74

Genes (189): ACAD9, AGR2, AK1, AKAP19, AKR1A1, AKR1B10, AKR1C1, AKR1C2, AKR1C3, AKR1C4, ALDH1A1, ALDH3A1, AQP3, ASL, ATP1B1, ATP2A3, ATP5IF1, ATP5MC1, B3GNT6, BASP1, BCAS1, BTBD6, CA12, CA2, CADM1, CALM1, CALML4, CAPN9, CAST, CD55, CDC42EP5, CDH17, CETN2, CHCHD10, CLRN3, CNTNAP2, COMTD1, COPB2, COPG1, COX17, COX6C, COX7B, COX7C, COXFA4, CRIP1, CT83, CYSTM1, DDT, DIPK1A, E2F2, EIF1AY, ELP5, ERGIC1, ETFB, FABP5, FADS1, FADS2, FAM120A, FAM177B, FCGBP, FER1L6, FFAR4, FKBP11, FNBP1, FOXA3, FTL, GALNT10, GALNT4, GCHFR, GFPT1, GLRX, GLTPD2, GMDS, GNAI1, GPX2, GSN, GSTA1, HES6, HGD, HMGB3, HOXB2, HOXC10, HYAL1, IDI1, ISG20, ITM2A, IYD, KYNU, LY6D, MAGED1, MANSC1, MGST3, MIF, MISP, MPST, MRPL41, MSLN, MSMB, MT-ATP6, MT-ND2, MT-ND3, MT-ND4L, MT-ND6, MUC1, MUC13, MUC5AC, MUCL3, MYADM, MYO1A, NANS, NDUFA13, NDUFA3, NDUFA7, NDUFB1, NDUFB2, NME4, NOSTRIN, NQO1, ODC1, PALLD, PANK3, PCCB, PCLO, PHPT1, PPDPF, PRDX1, PRSS21, PTK6, RAB3C, RAB43, RBP4, RCN1, REG4, RNASE1, RPL10, RPL24, RPN1, RPS11, RPS23, RPS28, RPS4Y1, S100A14, S100A16, S100A6, S100P, SCD, SEC61A1, SEC61B, SEC61G, SELENBP1, SELENOP, SERF2, SERP1, SFTA2, SH3PXD2A, SHTN1, SLC25A12, SLC44A1, SLC6A8, SLC7A11, SMAD4, SMIM31, SNCA, SPINK4, SPINK5, SRPRB, SSR1, SSR3, SSR4, ST6GALNAC1, TAX1BP3, TDRD1, TFRC, TM4SF5, TMEM141, TMEM160, TMEM167A, TMEM238, TMTC1, TPM2, TSPAN1, TST, TSTD1, UQCRB, USP9Y, VNN1, WDR72, XBP1, YWHAE
Column: 13046_2026_3668_MOESM1_ESM.xlsx-SData_1-Unnamed_75

Genes (190): ABAT, ABHD2, ACTL6A, ADH1C, AKR1C2, AKR1C3, AKR1C4, ALDH1A1, ALDH3A1, ALDH3A2, ANXA10, APIP, ATP5MC1, ATP5PB, BASP1, BDH1, BNIP3, BRCA1, C12orf57, CA2, CDC6, CEP15, CHEK1, CLRN3, CLSPN, CNTNAP2, COL4A4, COPB2, COX17, COX6C, COX8A, COXFA4, CSTA, CYP2C18, DBI, DDAH1, DDX3Y, DHX36, DKC1, E2F8, ECT2, EEF1D, EEF1E1, EIF1AY, ELAPOR1, ELOB, ELP5, ENO1, F5, FABP5, FADS1, FADS2, FAM120A, FOXM1, FTL, GATM, GCLM, GMDS, GNPNAT1, GOLGB1, GPRIN3, GPS2, GSTA1, H2AC21, H4C3, HGD, HINT2, HMGCS2, HMGN2, HOXA13, HSP90AB1, HSPE1, IDH1, IGFBP3, ITPR2, LDHB, LRIF1, LRRC58, LY6D, LYPD2, LYPD6B, MAP7D2, MCM2, MCRIP2, MESP1, MGST1, MICOS10, MIX23, MRPL51, MT-ATP6, MT-ND2, MT-ND3, MT-ND4, MT-ND4L, MUC13, MUC5AC, MYEF2, MYO1A, NASP, NCEH1, NDUFB4, NDUFS5, NKX6-2, NME1, NME2, NME4, NMNAT3, NQO1, NUCKS1, NUCLEOLIN, NUDT16L1, PALLD, PAX9, PBLD, PCLAF, PEBP1, PGD, PLA2G4A, POLE4, PRDX1, PRELID1, PRKCI, PSMD2, QPRT, RAB3C, RAD51, RBP4, RIOX2, RPL21, RPL22, RPL23, RPL23A, RPL24, RPL27, RPL35A, RPL39L, RPL41, RPLP1, RPS15A, RPS17, RPS28, RPS29, RPS4Y1, SEC62, SERBP1, SERF2, SERPINA4, SET, SLC16A1, SLC44A1, SLCO2B1, SMC4, SNRNP25, SNRPD2, SNRPE, SNRPN, SOAT1, SPINK5, SRP14, SRRM2, SSR3, SSTR1, SSU72, SULT1C2, TCEA3, TCHP, TCIM, TDRD1, TFG, TICRR, TK1, TMEM238L, TMSB4Y, TMT1A, TOMM40, TOMM6, TP53, TPD52, TTC14, TUBB, TXN, TXNRD1, UNC13B, UQCC2, UQCRH, YBX1, YWHAE, ZDBF2, ZNF331, ZNF430
Column: 13046_2026_3668_MOESM1_ESM.xlsx-SData_1-Unnamed_76

Genes (191): ACTB, AGR2, AKR1B10, AKR7A3, AMN, ANKRD40CL, ANO1, ANXA10, APOL6, AQP3, AREG, ASS1, ATF3, B3GNT6, BCAS1, BPIFA2, BPIFB2, CA2, CA8, CANT1, CAPN9, CASK, CCK, CDC25B, CDC42EP5, CDH1, CDH17, CEACAM5, CEACAM6, CES2, CFL1, CLCA1, CLDN18, CREB3L1, CRISPLD2, CTH, CTSE, CYP2S1, CYP51A1, CYSTM1, DDT, DLL1, DYRK4, EBP, EFHD2, EIF2S2, ELAPOR1, EPRS1, FABP1, FAM3D, FCGBP, FDPS, FER1L6, FFAR4, FKBP11, FMOD, FOS, FUT4, FXYD3, GALNT5, GCNT3, GFI1, GFUS, GMDS, GOLM1, GP2, GPX2, GSKIP, GSN, HBEGF, HEPH, HES6, HMGCS1, HS3ST5, IARS1, IFI27, IL1B, IL1R2, IL32, IMPA2, IQGAP2, JAG1, KCNE3, KCTD12, KDELR2, KLK1, KLK3, KLK7, KRT18, KRT19, KRT20, KRT8, LAMA1, LAMA3, LDLR, LGALS4, LRATD1, LUZP2, LYZ, MAGED1, MAL2, ME1, MGLL, MSMO1, MUC17, MUC2, MUC5AC, MUC5B, MUCL3, MXRA5, MYEOV, NHERF1, NR1I2, OAF, OSTC, OTULINL, PHGDH, PHGR1, PHLDA2, PI3, PLAC8, PLCB4, PLCXD1, PLEKHG3, PLIN2, PMP22, PPP2R5C, PRAP1, PRSS1, PRSS2, PSAPL1, PSAT1, PYCR1, RAB15, RBCK1, RDH12, REG4, REP15, RNF128, RNF186, RPS6, RRBP1, S100A14, S100A16, S100A4, S100A6, SAMD5, SCD, SEC11C, SEMA5A, SEMA6A, SERPINA1, SERPINB1, SH3BGRL3, SH3D19, SLC16A1, SLC2A10, SLC39A4, SLC43A1, SLC67A1, SLC7A5, SMCO4, SMIM24, SMIM31, SPINK1, SPINK4, SQLE, SSR4, ST6GALNAC1, STARD10, SYTL2, SYTL4, TBC1D7, TCN1, TFF1, TFF2, TFF3, TGFBI, TIMP1, TM4SF5, TM9SF3, TRABD2A, TRIB3, TRIM15, TSPAN8, TXNDC5, VIL1, VSIG1, VSIG2, WNT4, XBP1
Column: 13046_2026_3668_MOESM1_ESM.xlsx-SData_1-Unnamed_77

Genes (190): A1CF, AGR2, AGR3, AKAP9, ALDH1L2, ANXA13, AQP3, ARMCX1, ASPH, ATOH1, ATP2A3, B2M, B3GNT6, BAG1, BASP1, BCAS1, BCAT1, CALR, CAMK2D, CANT1, CAPN8, CAPN9, CD63, CDC42EP5, CDHR5, CDK20, CDS1, CDX2, CEACAM5, CEACAM6, CHIC2, CHPF, CHST6, CKAP4, CLEC16A, CLPTM1L, CLRN3, COPB2, DLL1, DNAJC12, DOK7, EHF, ELAPOR1, ENTPD8, ERGIC1, ERLEC1, FABP2, FAM177B, FCGBP, FER1L6, FFAR4, FKBP11, FMOD, FRYL, FXYD3, GADD45G, GALNT3, GALNT5, GALNT7, GMDS, GNA14, GNPDA2, GPR153, GSN, GSTA1, HEPACAM2, HERPUD1, HES2, HES6, HGD, HLA-A, HLA-B, HLA-C, HLA-DRA, HSP90B1, HSPA5, ICA1, IFI27, IFI27L2, ITM2A, KLF4, KLHL3, KLK1, LBX2, LGALS4, LPCAT1, LRRC26, MAGED1, MAPK8IP3, MCF2L, MGLL, MSMO1, MT-ND2, MUC2, MUC4, MUC5AC, N4BP2, NBPF3, NPDC1, NPW, NR2F1, NUCB2, OCIAD1, OCIAD2, OST4, OSTC, P4HB, PAPSS2, PARM1, PDE5A, PDIA3, PIGT, PLA2G12A, PLCB4, PLXDC2, PRMT9, PROM1, PRSS1, PRSS2, QPRT, QSOX1, RAB26, RAB2A, RABAC1, RAP1GAP, RASSF6, RDH11, REG4, REP15, RHOBTB3, RNASE1, RPL34, RPN2, S100A14, S100P, SCD, SCD5, SCG5, SEC11C, SEC24D, SEC31A, SEC61B, SEC61G, SEL1L3, SELENOM, SERF2, SERP1, SERPINA1, SGSM3, SH3BGRL3, SLAIN2, SLC12A8, SLC22A23, SLC25A44, SLC36A4, SLC39A8, SLC44A5, SLC52A3, SLC9D1, SLFN11, SMIM14, SMIM31, SOX4, SPDEF, SPINK1, SPINK4, SPOCK2, SRI, SRP72, SSR4, SSTR2, ST6GALNAC1, SYTL2, TFF1, TFF2, TFF3, TM9SF3, TMSB4X, TOB1, TOX, TPD52, TRAM1, TSPAN13, TSPAN8, TXNDC5, UBAP1L, UCHL1, WNK4, XBP1, ZNF287
Column: 13046_2026_3668_MOESM1_ESM.xlsx-SData_1-Unnamed_78

Genes (194): ABHD2, AGAP3, AGR2, ANXA13, AOC1, ARRDC3, ASAP3, ASCL1, ASPH, ATF3, AZGP1, B3GNT6, BCAS1, BRD4, BTG1, BTG2, C11orf24, C14orf132, C2CD4A, C2CD4B, CA8, CACNA1A, CACNA2D1, CADPS, CALR, CAMK2N1, CBFA2T2, CCNJ, CDC42EP3, CDH1, CDKN1C, CDX2, CHD7, CHRM3, CLCA1, CNKSR3, COBLL1, COL16A1, COX17, CPE, CREB3L1, CTNNBIP1, DACH1, DLGAP4, DYRK2, EGR3, EHF, ELAPOR1, ENPP2, ETNK1, ETS1, FABP2, FABP5, FAM241B, FBLIM1, FBXO32, FCGBP, FMOD, FNBP1L, FOS, FOXA3, FOXP4, FRZB, FSCN1, FTL, GADD45A, GADD45G, GALNT5, GALNT8, GDAP1, GMDS, GSE1, GSN, GUCA2B, H3-3A, HEPACAM2, HERPUD1, HES6, HLA-A, HMGB3, HPCAL1, HSD11B2, HSPA2, HTATSF1, HYCC1, IDH2, IGFBP5, INSIG1, INSM1, ISG20, ITGA6, KCNK3, KCTD12, KDM7A, KLF4, KLK1, KLK11, KLK12, LFNG, LGALS4, LNX2, MAP1B, MATN2, MBOAT2, MDK, MGLL, MS4A8, MT-ND1, MT-ND2, MT-ND4, MTSS1, MUC2, MUC5AC, NCALD, NEURL1, NEUROD1, NEUROG3, NPW, OR51E1, OTULINL, PAIP1, PAX4, PCSK1N, PHGR1, PLCB4, PLCXD2, PLEKHB1, PROX1, PRUNE2, PRXL2A, QDPR, RAB15, RAB26, RAB2A, RAB3B, RASA4, RASD1, RASSF6, RBP1, REG4, REP15, RGS16, RGS2, RIMBP2, RPS20, SCG2, SCG3, SCG5, SDF2L1, SEC11C, SERF2, SH3BGRL3, SLC12A8, SLC18A2, SLC29A4, SLC7A5, SLCO5A1, SMAD9, SOX4, SPINK4, SSBP3, SSR4, SSTR2, ST18, ST6GALNAC1, SULT1B1, SYT13, SYT7, SYTL2, TAMALIN, TBPL1, TENT5C, TEX2, TFF1, TFF3, TGFBI, TMEM98, TNFRSF11B, TOB1, TOX, TP53INP1, TPD52, TPH1, TSPAN14, TTC39A, TUBA1A, TUBA4A, TUBB3, TXNDC5, UBA52, VWA5B2, XBP1, ZBTB18, ZKSCAN1
Column: 13046_2026_3668_MOESM1_ESM.xlsx-SData_1-Unnamed_79

Genes (190): ACHE, ACTR8, ADAP1, AFG2A, ANKRD31, ATG4D, BAIAP2L2, BCL10, BIRC3, C1orf115, CA8, CALML4, CCL5, CCN3, CD55, CDHR5, CEACAM1, CEACAM5, CEBPG, CENPT, CFD, CMPK2, CTSS, CX3CL1, CXCL1, CXCL3, DDX60, DDX60L, DPP4, DUOXA2, DUSP8, EREG, ETS2, ETV3, EVI5L, EXOC3L1, EXOC3L4, FGF2, FLT3LG, FNDC3A, FTH1, FUOM, FUT1, G0S2, GAB2, GAREM2, GBP1, GDPD3, GIT1, GKAP1, GOLGA1, GSDMB, H1-0, H3-3B, HERC5, HES4, HIP1R, HK2, HLA-B, HLA-C, HLA-F, ICOSLG, IDO1, IER3, IFI44, IFI6, IFIH1, IFIT1, IFIT2, IFIT3, IFITM3, IL15RA, IL32, INAVA, INSL6, IRF1, ISG15, ISG20, JAG1, JUNB, KCNK1, KDM6A, KLF2, KLF3, KLF4, KLK10, KRT17, LAMB3, LAMP3, LHFPL5, LMO7, MAL2, MAP4K4, MESP1, MID2, MTFR2, MUC17, MUC3A, MVB12B, MXD1, MYH14, MYO15B, MYORG, N4BP1, NAPRT, NAXD, NDUFS7, NFKBIA, NMUR2, NT5C3A, NT5E, NUDT17, NUDT6, NUPR1, OAS1, OAS2, OAS3, OASL, PAG1, PALLD, PARP14, PARP9, PDLIM7, PHLDA1, PIM1, PIM3, PLAAT2, PLAAT4, PLAC8, PLEKHA7, PLXNA2, PMAIP1, PNRC1, PODXL, POF1B, POLD4, PSAT1, PSMB9, PXK, RB1, RBCK1, RCAN1, RFK, RHCG, RHEBL1, RIGI, RNF144A, RNF31, RP2, RSAD2, SAMD9, SAR1A, SDC4, SDCBP2, SEMA4A, SERPINE1, SH3KBP1, SLC15A3, SLC41A2, SLCO3A1, SMIM19, SMIM29, SMIM31, SNPH, SOD2, SP100, SPAG9, SPINK1, SRPK2, SYCE1, TESK1, THNSL2, TMEM135, TNIP1, TPK1, TRABD2A, TRAM2, TRIM15, TSPAN1, TXNIP, UBLCP1, UNC5B, WARS1, WDR17, ZC3HAV1, ZFAND2A, ZNF136, ZNF230, ZNF319, ZNF558
Column: 13046_2026_3668_MOESM1_ESM.xlsx-SData_1-Unnamed_80

Genes (191): ACHE, ACSL3, AFAP1, AFG2A, APOL1, APOL2, APOL6, B2M, B4GALT5, BBC3, BIRC3, BMAL2, C5orf15, CA8, CAST, CBFA2T2, CCDC69, CCL5, CCN3, CD47, CD55, CDKN1A, CEACAM1, CEACAM5, CFB, CMPK2, CNPY4, COXFA4L3, CTSL, CUX1, CX3CL1, CXCL10, CXCL11, CXXC4, CYP2W1, DDX60, DUOX2, DUOXA2, EPAS1, EPS8, EPSTI1, ETS2, ETV3, FAS, FGF2, FNDC3A, FOXP1, GALNT7, GBP1, GBP3, GBP4, GLRX, GRB10, GSDMB, H3-3B, HERC5, HERC6, HIP1R, HK2, HLA-A, HLA-B, HLA-C, HTATIP2, IDO1, IFI44, IFIH1, IFIT1, IFIT2, IFIT3, IFITM3, IFNL1, IGFBP6, IRF1, ISG15, ISG20, ITM2B, JAK2, JUNB, KCNH8, KDM5A, KDM6A, KIAA1217, KLF4, KLK10, KLK11, KRT16, KRT17, KYNU, L3MBTL3, LAMA3, LCN2, LMO7, MAL2, MAP4K4, MAPRE2, METRNL, MT2A, MUC13, MUC5AC, MX1, MX2, MXD1, NAMPT, NCOA7, NFE2L3, NT5C3A, OAS1, OAS2, OAS3, OASL, OSMR, PALLD, PAQR5, PARP14, PDE5A, PDLIM7, PIK3R3, PLAAT2, PLAAT4, PLAUR, PLCG2, PLEKHA4, PLXNA2, PMAIP1, PNRC1, PODXL, PPA1, PPM1K, PRR15, PRSS23, PSMA4, PTGER4, PXK, RAB24, RAET1L, RFK, RIGI, RNF144A, RNF149, RNF213, RPS6KA3, RPS6KC1, RSAD2, RTP4, SAMD9, SAMD9L, SAR1A, SCN3A, SDC4, SECTM1, SEMA3A, SEMA4B, SERPINE1, SH3KBP1, SLC2A13, SLCO3A1, SLFN5, SMARCA5, SMIM31, SOCS3, SOD2, SPAG9, SPATS2L, SQOR, STIM2, TCN1, TCN2, TENT5A, TGM2, TINAGL1, TNFAIP6, TNFSF10, TNFSF13B, TNIP1, TPK1, TRAFD1, TRIB2, TRIM22, TRIM31, TRIM56, TSPAN1, TXNIP, TYMP, UBE2D3, ULBP3, WARS1, ZBTB20, ZC3HAV1, ZNF704, ZNF711, ZNFX1
Column: 13046_2026_3668_MOESM1_ESM.xlsx-SData_1-Unnamed_81

Genes (192): AAK1, AASS, ACOX3, ADAMTS13, AFAP1, ANAPC4, ANKRD10, APBB1, APOL1, APOL2, APOL6, ARID5A, ARL14, ASPRV1, ATF3, B2M, BAAT, BCAP29, BCL2L12, BIRC3, BMAL2, BMP8B, BTRC, C11orf91, C2orf42, C5orf15, CCDC14, CCDC174, CCL5, CCN3, CCND3, CEBPB, CFB, CLCF1, COL12A1, COXFA4L3, CSRNP2, CSTB, CX3CL1, CXCL10, CXCL11, DBF4B, DDIT3, DDX60, DDX60L, EGR1, EHD2, ELK4, EPSTI1, FAHD2B, FAM162A, FGF12, FLAD1, FNDC3A, FRMD6, FZD4, G0S2, GADD45A, GARRE1, GBP4, HERC5, HES4, HIP1R, HMGA1, HTATIP2, IFI27, IFI44, IFI6, IFIH1, IFIT1, IFIT2, IFIT3, IGFBP6, IL27RA, IL4I1, ING1, IRAK2, IRF1, IRX5, ISG15, ISG20, ITPRIPL2, KLF4, KLK10, KLK11, KRT17, LACTB2, LAMA3, LCN2, LIN37, MAD1L1, MAL2, MAP4K4, MBTPS2, MND1, MUC5AC, MYEOV, NEDD1, NFE2L3, NFKBIA, NOSIP, NR1H4, OAS1, OAS2, OAS3, OASL, PAQR5, PARP14, PCDH7, PDK3, PDLIM7, PLAAT2, PLAAT4, PLAUR, PLEC, PLEKHA4, PLEKHA7, PLEKHO2, PLXNA2, PMAIP1, PODXL, POLD4, PON3, PPFIA1, PPM1K, PRR15, PRSS23, PSMA4, PTGER4, PTPRZ1, PXK, RAB2B, RAP1GAP2, RFK, RHOF, RIGI, RIPK2, RSAD2, RTP4, S100A13, S100A14, SAMD9, SAMD9L, SDC4, SERPINB1, SERPINE1, SERTAD1, SESN2, SGMS2, SH3KBP1, SLC25A29, SLC27A3, SLFN5, SMIM29, SMOX, SNPH, SNTB1, SNX21, SOD2, SPAG9, SPRR1B, SQOR, SYT13, TCN1, TICAM1, TINAGL1, TNFRSF12A, TNFSF10, TNFSF13B, TNIP1, TPRN, TRMT44, TUBB6, TXNIP, TYMP, ULBP1, UPK3BL1, VASN, VGLL4, WARS1, WDR70, WDR81, WNK1, XBP1, ZC3HAV1, ZFP36L2, ZNF329, ZNF433, ZNF599, ZNF704, ZNFX1, ZUP1
Column: 13046_2026_3668_MOESM1_ESM.xlsx-SData_1-Unnamed_82

Genes (186): ABCD1, ACOX3, ACTL10, ADCY4, AFAP1, AFF1, AGL, ALKBH1, ANGEL2, ANXA9, AP3B1, APOL1, ARHGEF38, AS3MT, ASAP2, B2M, B4GALT6, BAAT, BACH1, BAMBI, BIRC3, C19orf12, C1orf159, C6orf52, CA5B, CCDC102B, CCDC18, CCL5, CCN3, CD274, CD74, CD99L2, CDH17, CEACAM1, CEBPB, CENPL, CHEK2, CITED2, CLDN18, CMPK2, COXFA4L3, CUL4B, CX3CL1, DDX60, DIAPH2, DNAAF8, DNASE1L2, DNHD1, EFNB1, ELK4, EPSTI1, ERVMER34-1, FAM162A, FAS, FGD6, FGF2, FNDC3A, FRS2, FXYD1, FYB1, GAL3ST1, GALNT7, GBP2, GBP4, GCA, GCNT1, GMIP, GPHRA, HELB, HERC5, HERC6, HIP1R, HLA-A, HLA-C, IFI44, IFIH1, IFIT1, IFIT2, IFIT3, IGFBP6, IGHMBP2, IRF1, ISG15, ISG20, ITM2B, JAK2, KAT2B, KBTBD6, KDM4B, KLF4, KLHL3, KLK10, KMT2C, LRG1, LYPD2, MAL2, MAP1S, MAP4K4, MFAP3, MMP28, MRC2, MT2A, MTF1, MUC5AC, MXD1, MYCBPAP, NAPEPLD, NBL1, NFE2L3, NFKBIZ, NHS, NRG2, OAS1, OAS2, OASL, OSMR, P4HA2, PARP14, PCDH7, PCGF6, PDLIM7, PFN4, PIK3AP1, PLAAT2, PLAAT4, PLAUR, PLCXD1, PMAIP1, PNP, PNPLA6, PPARG, PPM1K, PRKD3, PRR15, PRSS23, PTGER4, PXK, RAB27B, RAD51B, RAET1G, RAF1, RBM25, RBM43, RGS20, RIGI, RNF32, RSAD2, RTP4, SAMD9, SAR1A, SAT1, SCRN2, SEC31B, SERPINA1, SERPINE1, SIX1, SLC24A1, SLC25A37, SLC25A40, SLC2A13, SLFN5, SNAI2, SOD2, SOX13, SQOR, SQSTM1, STX3, TAS2R4, TINAGL1, TMEM135, TMEM52, TNIP1, TRAF5, TRIM26, TRIM56, TXNIP, TYMP, TYSND1, UPK2, WARS1, WASHC4, ZBTB22, ZC3HAV1, ZNF346, ZNF782, ZNFX1
Column: 13046_2026_3668_MOESM1_ESM.xlsx-SData_1-Unnamed_83

Genes (184): ACER3, ADM, AFMID, ANKRD10, AREG, ARG2, ARID4B, ARL4D, ATF3, B4GALT5, BIRC3, BRD2, BTG1, BTN2A2, CABYR, CALM1, CALM2, CASP3, CBR3, CCL5, CCN1, CCNE1, CCNL1, CD274, CDC14A, CDKN1A, CFAP57, CHD2, CITED2, CPEB4, CSRP2, CTH, CTR9, CTSV, CYCS, DDIT3, DDIT4, DDR2, DDX5, DDX60, DLL4, DNAJA1, DNAJB1, DNAJB4, DPH3, DUSP1, DYNLL1, EGR1, EIF1B, EIF4A3, EIF5, ELL3, ELOC, FBXO15, FILIP1L, FLT3LG, FOS, FSCN1, GADD45A, GADD45B, GARIN4, GEM, GOT1, H2AX, H2AZ1, H3-3B, H4C14, HERC5, HES4, HEXIM1, HNRNPH3, HSP90AA1, HSPA1A, HSPA8, HSPH1, ID3, IER2, IFIH1, IFIT1, IFIT2, IFIT3, IFNL1, ING1, IRF1, IRS2, ISG15, ISG20, ITGB8, JUN, KATNA1, KIAA0513, KLF4, KRT17, MAFB, MAK, MAL2, MAP1LC3B, MAP4K4, MCL1, MEX3B, MFSD12, MPRIP, MSX1, MXD1, NEK7, NFKBIA, NOP56, NOTCH2NLC, NR4A2, NRIP3, NUAK2, NUDT11, OASL, PARP14, PDP1, PHLDA1, PHLDA2, PLAAT4, PLAUR, PLK2, PMAIP1, PNRC1, POLR2A, PPM1K, PPP1R10, PPP1R12A, PPP1R15A, PPWD1, PRSS23, PTCD1, PTTG1, RBM8A, RGS2, RIGI, RND1, RPA4, RRAD, RSAD2, RSRC2, RSRP1, SAP18, SAR1A, SAT1, SDCBP, SERPINI1, SERTAD1, SESN2, SGMS2, SIRT1, SIRT2, SLC7A8, SMIM31, SNAPC1, SOCS1, SOD2, SPAG9, SQSTM1, SRSF2, SRSF3, STX11, SYNGAP1, SYNJ1, TBX19, THBS1, TNFRSF12A, TOMM34, TRA2B, TSPYL2, TUBB4B, TXNDC16, TXNIP, UBB, UBC, UBE2S, ULBP2, UPP1, USP43, WARS1, WDR47, ZC3H12A, ZC3HAV1, ZGLP1, ZNF10, ZNF43
Column: 13046_2026_3668_MOESM1_ESM.xlsx-SData_1-Unnamed_84

Genes (177): ABO, APOL1, APOL2, ARMC8, ARSK, ATF5, ATP6V0E1, B2M, BNIP5, C1QTNF6, CASP1, CCL5, CCT6B, CHEK2, CKMT1A, CLDN18, CLPX, CMPK2, CMSS1, COPB2, COPG1, COQ9, CRTC2, CSRNP2, CX3CL1, CXCL10, CXCL11, CXCL9, CYP2W1, DDX31, DDX60, DENND6B, DEPDC5, DESI1, DRD4, DUOXA2, DUS3L, EARS2, EID2B, EPHB2, EPSTI1, ERV3-1, F11R, FAM162A, FAM228B, FANK1, FCSK, GBP1, GBP4, GCH1, GKAP1, GLCCI1, GLUD1, GTF2H4, H2BC15, HDLBP, HDX, HERC5, HMGN5, HMOX1, HNF4A, IFI44, IFIH1, IFIT1, IFIT2, IFIT3, IGFBP4, IL7, IRF1, ISG15, ISG20, JRK, KALRN, KBTBD2, KIF13A, KRI1, LAMA3, LAP3, LPIN3, LRCH4, MACROD2, MAP2, METRNL, MFSD8, MRM2, MT2A, MTA2, MX1, MX2, MXD1, MYBL1, NFKBIA, NKAPD1, NR6A1, NT5C3A, NUB1, OAS2, OASL, ORAI1, OTUD4, P3H2, PALB2, PARP12, PARP14, PDE4A, PEX14, PEX3, PLAAT4, PLAUR, PLXNA2, PMAIP1, PODXL, PPM1K, PPP1R12C, PPP1R1C, PPP2R2A, PPP6R2, PSMA2, PSMD1, RAB30, RABGAP1L, RAD51D, RECQL, RHEBL1, RHOBTB1, RIGI, RIPK3, RNF19B, RSAD2, RTN4R, SAMD9, SAR1A, SEH1L, SEMA4A, SERPINE1, SHISA4, SIX1, SLC18B1, SLC45A3, SLC71A1, SLC7A11, SLIT2, SOCS1, SP100, SP110, SP4, STAT1, STAU1, STEAP3, SUFU, SYT11, TADA1, TCEAL9, TIA1, TMEM234, TMEM38B, TNFSF10, TNFSF13B, TNFSF15, TOP6BL, TRIM21, TRIM22, TRIM52, TSEN54, TTC13, TUFT1, TXNIP, UBE2L6, USP18, WARS1, XAF1, ZBTB46, ZKSCAN5, ZNF223, ZNF709, ZNF93, ZNFX1
Column: 13046_2026_3668_MOESM1_ESM.xlsx-SData_1-Unnamed_85

Genes (191): ADAM23, AGR3, ALDH1A3, ANKRD37, ANKUB1, ANXA4, APOE, ARL3, ARL4D, ARMC3, ARMH4, ARPC3, ATOX1, ATP5F1C, ATP5F1E, B4GALT6, BEX3, BMP4, BTF3, C7orf57, CALD1, CALM1, CAPS, CAPS2, CAPSL, CATIP, CCDC33, CCK, CCT2, CD63, CD99, CETN2, CETN3, CFAP126, CFAP144, CFAP276, CFAP300, CFAP45, CFAP52, CFAP90, CFAP95, CFAP96, CFI, CIMAP1B, CIMAP3, CIMIP1, COLGALT2, COX14, COX6A1, COX7C, CRABP2, CRIP1, CRIP2, CTHRC1, CTXN1, DIRAS3, DNAAF11, DNAAF6, DNAH7, DNAI7, DNAJB13, DNAL1, DNALI1, DNER, DPCD, DRC12, DRC2, DYNLT2B, DZIP1, EFEMP1, EFHB, EFHC2, EMP3, ENKUR, ENO1, FAM229B, FAM81B, FBLN1, FN1, FOXJ1, FSCN1, GASK1B, GCHFR, GNAS, GSTP1, HSP90AA1, HYDIN, IFT22, IFT25, IFT57, IGFBP5, IGFBP6, IGFBP7, KIF9, KLK8, KRT18, KRT19, KRT8, LDHA, LGALS1, LRRIQ1, LXN, LY6D, MAP3K19, MEIS2, METTL27, MIF, MLF1, MMP7, MORN2, MORN5, MT1E, MT2A, MYL12B, NDUFC2, NDUFS5, NEDD8, NME5, NNMT, NOVA1, NPC2, NPHP1, NR2F2, PACRG, PADI3, PAM, PFDN5, PHLDA1, PKM, PLAT, PLK2, PLTP, PMEPA1, POLR2L, PPFIBP1, PPIA, PPP1R14C, PRSS23, PSMB5, PSME1, QPRT, RAB34, RBP1, RGS1, RIBC2, RIIAD1, RNASE1, ROPN1L, RPS23, RPS4Y1, S100A10, S100A11, SALL4, SELENOW, SERPINA1, SLC16A2, SLC25A3, SLC34A2, SLC4A3, SNAPC1, SNRPF, SPA17, SPATA17, SPMIP6, SSB, TACSTD2, TBCA, TEKT2, THBS1, TIMP1, TM4SF18, TMA7, TMBIM6, TMSB10, TMSB4X, TNNI3, TPM2, TPPP3, TSHZ2, TUBA1A, TUBA1B, TUBB3, TUBB6, UBB, UCP2, UQCR10, VIM, WDR54, WFDC2, ZMYND10, ZNF793
Column: 13046_2026_3668_MOESM1_ESM.xlsx-SData_1-Unnamed_86

Genes (189): A4GALT, ADGRL3, ADORA2B, AFAP1L2, AK4, AMOTL1, AMT, ANKRD1, APOE, AQP5, ARL3, ARL4C, ARL4D, ARMC3, ARMH4, ATOX1, BEX3, BNIP3L, C7orf57, CALD1, CAPSL, CAVIN3, CBX5, CCDC146, CCDC148, CCDC33, CCDC74A, CCK, CCN1, CCT2, CD99, CDCA2, CENPV, CETN2, CFAP126, CFAP144, CFAP206, CFAP276, CFAP45, CFAP54, CFAP90, CHRM3, CIMAP3, CIMIP1, CIMIP6, CLIC3, CNN3, COL9A3, CRIP1, CRIP2, CTXN1, DAW1, DCBLD2, DIXDC1, DLGAP5, DNAH5, DNAH7, DNAI7, DNAJB13, DNALI1, DPYSL2, DRC1, EFCAB10, EFCAB6, EFEMP1, EFHB, EFHC2, EMP3, ENKUR, ENO1, ENTPD3, FADS1, FAM227A, FANK1, FBXO2, FKBP10, FOXJ1, FSCN1, GALNT6, GCHFR, GSTM3, H2AC25, HACD1, HCFC1R1, HEG1, HOXC10, HSP90AA1, IFT25, IGFBP2, IGFBP4, IGFBP5, IGFBP7, KIF9, KLK7, KLK8, KRT18, LGALS1, LRP8, LRRIQ1, LUZP2, LXN, MAP1B, MDM2, MGMT, MIF, MNS1, MORN2, MORN5, MSN, MT1E, MT1F, MT2A, MT3, MYADM, MYL6, MYL6B, NASP, NDUFB8, NDUFS5, NFE2, NNMT, NR2F2, NUDC, ODAD1, PADI3, PBK, PCLAF, PDLIM4, PEG10, PFDN5, PGAM1, PKM, PLK4, PMEPA1, PPP1R14A, PSTPIP2, RAC3, RASSF10, RASSF8, RBP1, RIBC2, RIIAD1, RPGRIP1L, SAMD15, SCN9A, SELENOW, SEMA3A, SERPINA3, SLC26A9, SLC44A5, SOBP, SOX2, SOX5, SPAG17, SPATA17, SPMIP6, STMN1, STRA6, TACSTD2, TEKT2, TGFBI, THBS1, TMBIM6, TMEM121, TMEM231, TNNT1, TNS4, TPM2, TPPP3, TRAPPC8, TRPV4, TSHZ2, TUBA1A, TUBA1B, TUBB, TUBB3, TUBB6, TYMS, UBB, UCP2, UQCRH, VCAN, VIM, WDR24, WDR38, WDR54, WFDC2, ZMYND10, ZWINT
Column: 13046_2026_3668_MOESM1_ESM.xlsx-SData_1-Unnamed_87

Genes (191): ADGRF1, ADIRF, AGR3, AIG1, ALDH1A3, ANKRD36C, ANXA1, ANXA10, AQP3, AQP5, ARL4D, ARMC3, ASPH, ATP1B1, ATRAID, B4GALT5, BBLN, BEX3, BHLHE41, BTBD16, C16orf46, C3, C7orf57, CAPS, CCDC12, CCDC170, CD164L2, CD9, CEP126, CETN2, CFAP126, CFAP144, CFAP263, CFAP300, CFAP90, CHCHD2, CIB1, CIMAP1B, CIMAP3, CITED4, CLU, CMTM6, CMTM7, CP, CPVL, CRIP1, CRIP2, CST3, CTSD, CYBA, CYP24A1, CYSRT1, DHRS3, DNAH6, DNAI7, DNALI1, DYNLT1, DYNLT2B, EFHC1, EIF4EBP1, EPHA7, EZR, FABP5, FAM107B, FAM229B, FAM81B, FBLN1, FOXJ1, GCHFR, GCSH, GDF15, GNPAT, GPSM3, GTF2H5, H2AJ, HMGN2, HMGN3, HSBP1, IDH1, IFNGR2, IFT22, IFT25, IGFBP6, KIF9, KLHL5, KLK6, KRT19, KRT23, KRT7, LCN2, LRRC10B, LSM3, LTBP3, LXN, LY6E, LYPLA2, MAPK15, MDK, MGST1, MIA, MICOS10, MLF1, MNS1, MORN5, MRPS15, MUC1, MUC4, MUC5AC, MUC5B, MYL12A, NCDN, NDUFAF3, NDUFS5, NDUFV2, NEBL, NR2F1, NUDC, NUPR2, ODAD1, ORAI3, PACRG, PADI1, PCDH7, PCSK1N, PHACTR3, PHLDA3, PIERCE1, PLTP, PPCS, PPDPF, PPIL6, PPP1R14B, PRDX1, PRDX5, PSAP, PSCA, PTP4A2, PTPN2, RAB36, RARRES1, REN, RGS2, RILPL2, RNASE1, RNF181, RPGR, RPL24, RSPH1, S100A11, S100A4, S100A6, S100P, SELENOM, SELENOW, SERPINA3, SIGLEC6, SKAP2, SLC14A1, SLC16A5, SLPI, SMIM22, SNCG, SOD1, SPA17, SPATA17, SPATS2L, SPCS1, SPEF2, SPMIP6, STS, SYTL1, TACSTD2, TAGLN2, TEKT2, TEX9, TFF2, TGM2, TIMP1, TMA7, TMEM258, TPPP3, TRNP1, TSPAN1, TUBA1A, UBFD1, UPK3A, VWA3A, WFDC2, WHRN, YBX3, ZMYND10
Column: 13046_2026_3668_MOESM1_ESM.xlsx-SData_1-Unnamed_88

Genes (177): ADPRHL1, AK7, ANXA13, AQP3, ARL9, ATF7IP2, BCL2L1, C10orf95, C7orf57, CALM1, CAPS, CC2D2A, CCDC146, CCDC170, CCDC30, CCDC74A, CCDC88B, CCL15, CD164L2, CD99, CDHR3, CEP162, CERKL, CETN2, CFAP126, CFAP210, CFAP263, CFAP276, CFAP298, CFAP45, CFAP46, CFAP54, CFAP90, CFAP91, CIB1, CIMAP1B, CIMAP3, CIMIP6, CMTM1, CRIP1, CXXC4, CYB5D1, DALRD3, DDR1, DGKD, DNAH10, DNAH7, DNAI4, DNAJC12, DNALI1, DRAM2, DRC1, DTX3, DYNC2LI1, DYNLRB2, DYNLT2B, DYRK3, EFHC1, EID2B, EIF5, ENKUR, ERLN, FAIM, FAM229B, FAM81B, FANK1, FGGY, FHL1, FMO4, FOXJ1, GATAD2B, GBF1, GLOD5, GNAZ, GON7, H2BC11, HARS2, HLA-B, HSBP1, IFT22, IGFBP7, ITGB4, KCNMB1, KCTD15, KIF9, KLF9, KLHDC9, LCN2, LEPR, LGALS2, LRRC34, LYPLA2, MAP1A, MAP3K3, MAPK8IP1, MEIG1, MFSD2A, MIA, MICOS10, MIPEP, MLF1, MNS1, MORN2, MORN5, MTF1, MUC12, MYLIP, NPHP1, NRSN2, NUDT3, ODAD1, PACRG, PARVB, PHTF1, PIERCE1, PIERCE2, PIK3R2, PLPP3, PLTP, PPP1R3F, PRKCE, PROSER3, PSD, PTCD1, RAB23, RARRES1, RBM38, RFX2, RIIAD1, RSPH1, RSPH4A, RUSF1, SAMD15, SAXO2, SCYL3, SEMA4C, SIRT4, SLC40A1, SLFN13, SPAG17, SPATA33, SPMIP6, SRCIN1, STOX1, STX18, STX2, SYTL3, TAGLN2, TDP2, TMEM231, TMEM74B, TMTC3, TNFRSF19, TP53, TPPP, TPPP3, TRERF1, TSPAN1, TUBA1A, TXN, UFC1, UGGT2, VCF2, VEZF1, VRK3, VSTM2L, VWA3A, WRAP53, ZBTB6, ZC2HC1A, ZFYVE26, ZMYND10, ZNF267, ZNF487, ZNF516, ZNF597, ZNF703
Column: 13046_2026_3668_MOESM1_ESM.xlsx-SData_1-Unnamed_89

Genes (188): AGR3, AIG1, AK1, AMPD3, ANKRD36C, ANKRD37, ANXA1, ANXA13, ANXA4, AP5Z1, AQP3, ARHGAP23, B2M, B4GALT5, B9D1, BAIAP2, BCAS1, C11orf97, CACNG4, CALM1, CALM2, CAPS, CAPSL, CAST, CATSPERD, CCDC170, CCDC33, CCN2, CCNP, CD164L2, CD24, CD74, CDHR3, CETN2, CFAP126, CFAP141, CFAP157, CFAP263, CFAP276, CFAP298, CFAP300, CFAP43, CFAP45, CFAP95, CIB1, CIMAP1B, CIMAP3, CIMIP1, CMIP, CP, CRIP1, CRIP2, CST3, CST5, CST6, CTSS, CYP24A1, DAPP1, DENND2C, DNAH10, DNAH12, DNAH5, DNAH7, DNAJC10, DNAL1, DNALI1, DPY30, DRC1, DRC8, DUOX2, DYNLL1, DYNLRB2, DYNLT2B, DYNLT4, EFCAB11, EFEMP1, ELF3, ENDOG, EPSTI1, ERLN, ERP27, FAM229B, FAM81B, FBLN5, FGFBP1, FXYD5, FXYD7, G0S2, GAS2L2, GAS7, HLA-B, HSBP1, IDH2, IDS, IFT22, IGFBP7, IK, ITM2B, KIF9, KRT19, LCN2, LGALS2, LGALS3, LIMS1, LRRC10B, LRRC23, LRTOMT, LXN, MCM3AP, MDM2, MEIG1, MLF1, MORN2, MORN5, MS4A8, MTMR12, MUC12, MYO1D, NDUFAF5, NMNAT2, NQO1, NTN4, ODAD2, PALMD, PBXIP1, PDZK1IP1, PIERCE1, PLAAT4, PLAC8, PLEKHS1, PPIL6, PPP1R14C, PRDX5, PSCA, PSENEN, RAMP1, RARRES1, RARRES2, RBM38, RFX2, RGCC, RNASE4, ROPN1L, RRAD, RSPH1, RUVBL1, S100A11, SAA2, SAXO2, SELENOW, SERPINA6, SHROOM3, SMIM5, SMPD3, SNTN, SPAG1, SPEF1, SPMIP6, SRI, STING1, SYT8, TACSTD2, TAGLN2, TAPBP, TGM2, TIMP4, TM4SF4, TMEM265, TMEM67, TMSB4X, TPPP3, TRPV4, TSPAN1, TUBA1A, TUBB4B, TXN, UBB, UBXN10, UCP2, UFC1, UNC5A, USP18, VAMP8, WDR54, WFDC2, YBX3, ZBBX, ZMYND10
Column: 13046_2026_3668_MOESM1_ESM.xlsx-SData_1-Unnamed_90

Genes (191): ADGRE5, AGR3, ANKRD37, ANXA1, ANXA13, B2M, B9D1, BBIP1, BICC1, BSCL2, C11orf97, C12orf75, C21orf58, CABCOCO1, CALM1, CALM2, CAPS, CAPSL, CBY1, CCDC170, CCDC181, CCDC74A, CCDC74B, CCL15, CCN2, CD14, CD164L2, CD74, CEP126, CETN2, CFAP126, CFAP144, CFAP157, CFAP276, CFAP298, CFAP300, CFAP45, CFAP53, CFAP73, CFAP77, CFAP90, CIBAR2, CIMAP1B, CIMAP3, CIMIP1, CIMIP6, CKB, CLDN10, CMTM7, CRIP1, CRIP2, CRYZ, CST3, CTXN1, DNAAF1, DNAAF11, DNAI3, DNAJC12, DNAL4, DNALI1, DOC2A, DPCD, DPY30, DRC1, DRC12, DRC7, DRC8, DYDC2, DYNC2H1, DYNLL1, DYNLRB2, DYNLT1, DYNLT2B, EFCAB10, EFHC1, ENDOG, ENKUR, ERLN, FAM229B, FAM81B, FANK1, FOXJ1, FXYD5, GDF15, GET1, GLRX, GON7, H3-3A, HABP2, HLA-B, HMGN3, HOATZ, HSBP1, HYDIN, IFITM2, IFT22, IFT27, IFT46, IFT57, IFTAP, IGFBP1, IGFBP7, IK, ITM2B, KIF9, LCA5L, LCN2, LRRC23, LRRIQ1, MAP9, MAPK15, MGMT, MGST3, MIA, MLF1, MNS1, MORN2, MORN5, MRPS21, MS4A8, NDUFAB1, NICOL1, NME5, NPHP1, NQO1, PACRG, PALMD, PBXIP1, PCSK1N, PDLIM1, PDLIM4, PFDN5, PIERCE1, PKIG, PLAC8, PLCG2, PLEKHS1, PLTP, POLR2I, PPIL6, PSCA, PSENEN, PYCARD, RAB36, RARRES1, RFX3, RGCC, RIBC2, RIIAD1, ROPN1L, RRAD, RSPH1, RSPH9, S100A11, SAT1, SELENOW, SHROOM3, SNTN, SOD1, SPA17, SPAG1, SPAG17, SPATA18, SPMIP6, SRI, STING1, STMND1, SYT8, TACSTD2, TAGLN2, TBCA, TEKT2, TMEM190, TMEM231, TMX4, TNFRSF19, TPPP3, TRNP1, TSPAN1, TSTD1, TTR, TUBA1A, TXN, UCP2, UFC1, VCF2, VWA3A, WDR54, YBX3, ZBBX, ZMYND10
Column: 13046_2026_3668_MOESM1_ESM.xlsx-SData_1-Unnamed_91

Paper: PMC12998334 (part 5 of 6)
